Paper: PMC11563688 (part 1 of 11)
Gene lists read by software from the paper's tables and supplementary files (Rummagene). Names were converted to human gene symbols, whatever the organism studied; row order is not kept.

Column: jci-134-173448-s011.xlsx-Global_ContrastVsAll-cluster; jci-134-173448-s029.xlsx-FIGURE_1D-FIGURE_1D
Genes (10): C12orf57 C2 C3 C4A C5 C6 C7 C9 PLAC8 SUPT20H

Column: jci-134-173448-s022.xlsx-FV6_vs_other_FIBR_FV0_2_5_8-gene
Genes (1714): ABCC5 ABCC9 ABHD18 ABI3BP ABLIM1 ACACA ACE ACIN1 ACKR3 ACP5 ACTA2 ACTG1 ACTN1 ACTN4 ACVRL1 ADAM33 ADAMTS1 ADAMTS10 ADAMTS2 ADARB1 ADCY5 ADCY6 ADD3 ADGRD1 ADGRL1 ADGRL2 ADH1A ADM ADPRH AEBP1 AEBP2 AFDN AFF3 AFF4 AFTPH AGAP1 AGL AKAP12 AKAP13 AKAP8L AKAP9 AKR1A1 ALDH1A1 ALDH2 ALDOA ALYREF AMER1 AMN1 ANAPC11 ANGEL2 ANGPTL1 ANGPTL4 ANGPTL7 ANK2 ANKHD1 ANKRD11 ANKRD12 ANKRD17 ANKRD44 ANP32A ANPEP ANTXR1 ANTXR2 ANXA1 ANXA2 ANXA3 ANXA4 ANXA5 AOC3 AP3S1 AP4M1 APOD APOE APP APRT AR ARAF ARAP1 ARF1 ARF4 ARF5 ARGLU1 ARHGAP17 ARHGAP5 ARHGEF1 ARHGEF12 ARHGEF17 ARHGEF2 ARID4B ARID5A ARID5B ARL1 ARL4A ARL6IP1 ARL6IP5 ARPC1A ARPC1B ARPC3 ARRDC3 ART4 ASAH1 ASCC3 ASH1L ASPH ASPN ASS1 ASXL2 ATE1 ATF3 ATF5 ATF7 ATF7IP ATG16L2 ATOX1 ATP11B ATP13A3 ATP1A2 ATP1B2 ATP2A2 ATP2B4 ATP2C1 ATP5F1A ATP5F1B ATP5F1C ATP5F1D ATP5F1E ATP5MC1 ATP5MC2 ATP5MF ATP5MG ATP5PB ATP5PD ATP5PF ATP5PO ATP6AP1 ATP6AP2 ATP6V0D1 ATP6V0E1 ATP6V1G1 ATR ATRAID ATRX ATXN1 ATXN10 ATXN2 ATXN7 AUTS2 AVL9 B2M B3GALT1 BACE2 BAG1 BAX BAZ1B BAZ2B BCAM BCAP31 BCL2 BCL7A BCL9L BCLAF1 BDP1 BGN BHLHE40 BICC1 BICD1 BIRC2 BIRC6 BLVRB BMP4 BOC BOD1L1 BPTF BRAF BRD1 BRD7 BRD8 BRWD1 BSG BST2 BTF3 BTG1 BTG2 C1D C1QA C1QB C1QTNF2 C1QTNF7 C2 C2CD5 C3 C4B C7 CACNA1A CACNA1C CACNB2 CALCRL CALD1 CALR CALU CAMK2D CAMK2N1 CANX CAPG CAV1 CAVIN1 CAVIN3 CBR3 CBX6 CCBE1 CCDC141 CCDC174 CCDC42 CCDC80 CCDC82 CCDC88A CCL11 CCN1 CCN2 CCN5 CCND1 CCNL1 CCNL2 CCNT2 CCT5 CD248 CD2AP CD302 CD34 CD47 CD55 CD63 CD74 CD81 CD9 CDC14A CDC42BPA CDC42EP2 CDC42EP3 CDH11 CDH13 CDK11B CDK12 CDK2AP1 CDK4 CDK8 CDKN1C CDS2 CELF1 CELF2 CEP170 CEP350 CERS4 CFB CFH CFL2 CHCHD2 CHD2 CHD6 CHD8 CHD9 CHKA CHMP4B CHMP5 CHPF CHRDL1 CHST12 CHUK CILP CITED2 CKAP4 CKB CLASP1 CLCN3 CLDN10 CLEC11A CLEC3B CLIC1 CLIC4 CLK1 CLK4 CLOCK CLTA CLU CMTM3 CNBP CNIH1 CNN1 CNN2 CNOT4 CNPY2 COA3 COL14A1 COL15A1 COL18A1 COL1A1 COL1A2 COL27A1 COL3A1 COL4A6 COL5A2 COL6A1 COL6A2 COL8A1 COLEC12 COMP COP1 COPA COPB1 COPB2 COPZ2 COQ10B COX4I1 COX6B1 COX6B2 COX7A2L COX8A COXFA4L2 CP CPE CPEB1 CPEB4 CPED1 CPNE8 CPQ CPSF6 CPXM1 CPXM2 CPZ CREB3L1 CREB5 CREG1 CRELD2 CRIP1 CRTAP CRTC3 CRYAB CSF1 CSNK1A1 CSNK1G1 CSPG4 CSPP1 CSRP1 CSRP2 CST3 CSTB CTDNEP1 CTDSPL2 CTSB CTSD CTSH CTSK CTSL CTSZ CUEDC1 CUTA CUX1 CWC15 CXCL12 CXCL16 CYB5A CYBA CYGB CYP1B1 CYTH3 CYTL1 DAB2IP DACT1 DAD1 DAP DBI DCAF8 DCN DCTN3 DDAH2 DDI2 DDOST DDRGK1 DDX3X DDX5 DENND1A DENND1B DENND2B DENND5B DERL1 DHRS7 DHX30 DIAPH2 DICER1 DIDO1 DIO2 DLC1 DMD DMPK DMTF1 DMXL1 DNAJA1 DNAJA2 DNAJB11 DNAJB4 DNAJC1 DNAJC10 DNAJC3 DNMT3A DOCK10 DOP1A DOT1L DPEP1 DPM3 DPP7 DPT DPYSL2 DST DSTN DTNBP1 DUSP11 DUSP8 DYNC2H1 DYNLL1 DYNLRB1 DZIP1L EBF1 EBF2 EBP ECE1 ECM1 ECM2 EDF1 EEA1 EEF1A1 EEF1B2 EEF1D EEF1G EEF2 EEIG2 EFEMP1 EFEMP2 EGR1 EHBP1L1 EHD4 EID1 EIF1 EIF1B EIF3F EIF3H EIF3I EIF3K EIF3M EIF5A ELN ELOB EMC10 EMILIN1 EMILIN2 EMP1 EMP3 EMSY ENAH ENPP3 ENTPD1 ENTPD2 EP400 EPB41 EPB41L2 EPHA3 EPHA7 EPHX1 EPN2 ERC1 ERGIC3 ERH ERLEC1 ERP29 ERP44 ESCO1 ESD ESF1 ETFA ETFB EVA1B EWSR1 EXOC6B F3 FABP4 FAM133B FAM13C FAM162A FAM193A FAR1 FAT1 FAU FBLIM1 FBLN1 FBLN2 FBLN5 FBLN7 FBN1 FBXL22 FBXO30 FCGRT FCHO2 FCHSD2 FDX1 FEZ1 FGFR1 FGL2 FHL1 FIGN FILIP1 FILIP1L FIS1 FKBP2 FKBP3 FKBP7 FKBP9 FLNA FLT1 FMO1 FMO2 FMOD FN1 FNBP4 FNDC1 FOSB FOSL2 FOXC1 FOXN3 FOXP2 FRMD4A FRY FRYL FSTL1 FTH1 FTL FTO FUBP1 FUCA1 FUNDC2 FUS FXR1 FXYD1 FXYD5 FXYD6 FYRD1 FZD4 G0S2 GAA GABARAP GABRE GADD45B GALNT11 GAPDH GAPVD1 GAS1 GAS6 GAS7 GASK1B GATAD2B GBP2 GCC2 GCN1 GCSH GDA GDF10 GDI2 GFPT2 GFRA2 GGH GHITM GIGYF1 GIN1 GINM1 GIT2 GLE1 GLMP GLRX3 GLS GLT8D2 GLUL GM2A GNAI2 GNAS GNB2 GNB4 GNG5 GNPTG GNS GOLGA4 GOLGB1 GPATCH2 GPATCH8 GPC3 GPC6 GPM6B GPNMB GPX3 GPX4 GPX7 GPX8 GRINA GRN GSN GSTM1 GSTM2 GSTM5 GSTT1 GTF3C2 GTPBP2 GUCY1A1 GUCY1B1 GUF1 H2AZ2 H3-3A HACD1 HERC1 HERPUD1 HES1 HEXA HEXB HEXIM1 HFE HHIP HIC1 HINT1 HIP1 HIPK2 HIVEP2 HJURP HMGB1 HMGN1 HNRNPA2B1 HNRNPDL HNRNPH1 HNRNPK HNRNPL HNRNPR HOXA3 HOXB4 HSBP1 HSD11B1 HSD17B11 HSP90AA1 HSP90B1 HSPA1A HSPA1B HSPA2 HSPA5 HSPB1 HSPB6 HSPB7 HSPE1 HTRA1 HTRA3 HTT HUWE1 HYCC2 IAH1 ICAM1 ID1 ID3 IER2 IER3 IER3IP1 IER5 IER5L IFI27 IFIT3 IFITM2 IFITM3 IFNAR2 IFNGR1 IFRD1 IFT20 IFT27 IGF1 IGF1R IGFBP4 IGFBP5 IGFBP6 IGSF10 IKZF2 IL33 IL6ST IMP3 IMPDH2 INMT INO80D INPP4A INPP5A INSR INTS6L IQGAP1 IRAG1 IRAK2 ISG15 ISLR ITCH ITGA5 ITGA7 ITGA8 ITGA9 ITGB1 ITGBL1 ITIH4 ITIH5 ITM2A ITM2B ITM2C ITPKB ITPR1 JAK1 JAM2 JARID2 JDP2 JKAMP JMJD1C JPH2 JPT1 JTB JUN JUNB KALRN KANK1 KANSL1L KAT6B KAZALD1 KCNJ8 KCNMA1 KDELR1 KDELR2 KDELR3 KDM2A KDM5A KDM6A KIF13B KLF4 KLF6 KLF9 KLHDC8B KLHL24 KMT2A KMT2C KMT2D KMT2E KRCC1 KRIT1 KRTCAP2 KTN1 LAMB1 LAMC1 LAMC3 LAMP1 LAMP2 LAMTOR2 LAMTOR4 LAPTM4A LARGE1 LARP1B LARS2 LBH LBP LCOR LCORL LEFTY1 LGALS1 LGALS3BP LGALS9 LGI2 LGR6 LHFPL6 LIMCH1 LIMS2 LIPA LITAF LIX1L LMAN1 LMCD1 LMOD1 LOX LOXL1 LOXL2 LPAR1 LPL LPP LRPAP1 LRRCC1 LRRFIP1 LRRK1 LSAMP LSM4 LTBP1 LTBP2 LUC7L LUC7L2 LUC7L3 LUM LUZP1 LY6E LY6S LYSMD2 LYST MACF1 MAF MAGED1 MAGI2 MAML2 MAML3 MAN2A1 MAN2B1 MANF MAP1A MAP1B MAP1LC3B MAP3K12 MAP3K20 MAP3K7CL MAP4 MAP4K4 MAP6 MAPK8 MAPK8IP3 MARCHF7 MARCKS MARK1 MARVELD1 MAST4 MATN2 MATR3 MAU2 MBNL1 MBTD1 MCAM MCFD2 MCL1 MCRIP1 MDH2 MDK MDM4 MECOM MECP2 MED13 MED28 MEDAG MEF2A MEF2C MEIS1 MEIS2 MEOX2 MESD METAP1D METTL25B METTL9 MFAP2 MFAP4 MFAP5 MFGE8 MFHAS1 MGA MGP MGST1 MICAL2 MICAL3 MIEN1 MIER1 MKLN1 MLEC MLLT10 MLLT6 MLXIP MMP2 MMP3 MOB1B MPC2 MPRIP MPV17 MPZL1 MRFAP1 MRPL20 MRPL27 MRPL30 MRPL52 MRPS14 MRPS21 MRPS24 MRPS33 MSI2 MSL2 MSRB1 MSRB3 MTCH1 MTFR1L MTSS1 MTUS1 MTUS2 MUSTN1 MXRA7 MXRA8 MYCBP2 MYDGF MYH10 MYH11 MYH9 MYL12A MYL12B MYL6 MYL9 MYLK MYO1C MYO9A MYOCD MYOM1 MYSM1 N4BP2L2 NAA38 NAAA NAALAD2 NACA NAPEPLD NAV2 NAXD NAXE NBEA NBEAL1 NBL1 NCAM1 NCOA3 NCOR1 NDEL1 NDN NDUFA1 NDUFA11 NDUFA13 NDUFA7 NDUFA8 NDUFB11 NDUFB4 NDUFB5 NDUFB9 NDUFC2 NEDD4 NEDD8 NEMF NENF NES NET1 NEXN NFAT5 NFE2L1 NFE2L2 NFIX NFKB1 NFKBIZ NHLRC2 NID1 NISCH NKTR NME1 NNMT NOP10 NOTCH3 NOX4 NPC2 NPDC1 NPM1 NPNT NPY1R NR2C2 NR4A1 NR4A2 NRDC NRIP1 NSD1 NSD2 NSD3 NTN4 NTRK2 NTRK3 NUCB1 NUCB2 NUCLEOLIN NUDC NUDT4 NUFIP2 NVL OAF OAT OAZ1 OGN OGT OLFM1 OLFML2B OLFML3 OMD OPCML OS9 OST4 OSTC P3H4 P4HB PABPN1 PAICS PAN3 PARD3 PARD3B PARK7 PAX1 PAXBP1 PBX1 PBXIP1 PCBP1 PCBP2 PCDH11X PCDH7 PCF11 PCM1 PCOLCE PCOLCE2 PCSK6 PDE3A PDE4D PDE5A PDE7A PDGFA PDGFRA PDGFRB PDGFRL PDIA3 PDIA4 PDIA6 PDLIM1 PDLIM2 PDLIM3 PDLIM5 PDPN PDS5A PEAK1 PEBP1 PEG3 PENK PER3 PEX5L PF4 PFDN5 PHACTR1 PHC3 PHEX PHF14 PHF20L1 PHF3 PHIP PHLDA3 PHLDB2 PHYKPL PI15 PI16 PIBF1 PICALM PID1 PIGP PITPNA PKD1 PKDCC PKN2 PKP4 PLA2G4A PLAT PLBD2 PLCB1 PLCB4 PLCE1 PLD1 PLD3 PLEKHA1 PLEKHA5 PLEKHG2 PLEKHG3 PLEKHH2 PLEKHO1 PLIN4 PLPP1 PLPP3 PLS3 PLTP PLVAP PLXDC2 PLXNA2 PMM1 PMP22 PNISR PNP PODN POGLUT3 POLR1D POLR2E POLR2F POLR2I POMP POSTN PPDPF PPIA PPIB PPIC PPIP5K1 PPP1CA PPP1CB PPP1R10 PPP1R12A PPP1R12B PPP1R14A PPP1R14B PPP1R15A PPP2R3A PPP4R3A PRAF2 PRDX1 PRDX2 PRDX4 PRDX5 PRELP PREX2 PRG4 PRICKLE3 PRKAA2 PRKG1 PRNP PRP4K PRPF39 PRRC2C PRRX1 PRRX2 PRSS12 PRSS23 PSAP PSENEN PSMA2 PSMA4 PSMB1 PSMB10 PSMB2 PSMB3 PSMB4 PSMB5 PSMB8 PSMC5 PSMD14 PSME2 PSME4 PTBP2 PTGFR PTP4A3 PTPRA PTPRD PTPRZ1 PTTG1IP PURA PWWP2A QKI QPCT R3HDM1 RAB2A RAB3IL1 RABAC1 RABGAP1L RAC1 RACK1 RAF1 RAI1 RALGAPA1 RAMP1 RAMP2 RAN RANBP2 RAP1B RAPGEF6 RAPH1 RARRES2 RASA2 RASAL2 RASGRP2 RASL12 RASSF3 RB1CC1 RBBP6 RBFOX2 RBM15 RBM25 RBM26 RBM28 RBM3 RBM33 RBM39 RBM4B RBM5 RBM6 RBP1 RBPJ RBPMS RC3H2 RCAN2 RCN1 RCN3 RCOR3 RECK REEP3 REEP5 RER1 REV3L REXO1 RFTN1 RGS17 RGS5 RHOC RHOJ RIC1 RICTOR RIF1 RLIM RNASE4 RNF130 RNF7 RNH1 RNPC3 ROCK1 ROCK2 ROMO1 RPL10 RPL10A RPL11 RPL12 RPL13 RPL13A RPL14 RPL15 RPL17 RPL18 RPL18A RPL19 RPL21 RPL22 RPL22L1 RPL23 RPL23A RPL24 RPL26 RPL27 RPL27A RPL28 RPL29 RPL3 RPL30 RPL31 RPL32 RPL34 RPL35 RPL35A RPL36 RPL36A RPL36AL RPL37 RPL37A RPL38 RPL39 RPL4 RPL41 RPL5 RPL6 RPL7 RPL7A RPL8 RPL9 RPLP0 RPLP1 RPLP2 RPN1 RPN2 RPRD2 RPS10 RPS11 RPS12 RPS13 RPS14 RPS15 RPS15A RPS16 RPS17 RPS18 RPS19 RPS2 RPS20 RPS21 RPS23 RPS24 RPS25 RPS26 RPS27 RPS27A RPS27L RPS28 RPS29 RPS3 RPS4X RPS5 RPS6 RPS6KB1 RPS7 RPS8 RPS9 RPSA RRAD RSBN1L RSF1 RSPO3 RSRC1 RSRC2 RSU1 RUNX1 RWDD1 S100A10 S100A11 S100A13 S100A16 S100A4 S100A6 SAFB SAFB2 SAMD4A SAMD9L SAR1A SAT1 SBF2 SBNO1 SCAI SCAND1 SCARA3 SCARA5 SCD SCD5 SCLT1 SCN1B SCN7A SCP2 SCPEP1 SCUBE3 SDC1 SDC2 SDF2 SDF2L1 SDF4 SEC11A SEC13 SEC61B SEC61G SEC62 SELENOI SELENOK SELENOM SELENOP SELENOS SELENOW SEMA3C SEMA5A SERF2 SERINC1 SERPINE1 SERPINE2 SERPINF1 SERPING1 SERPINH1 SERTAD2 SETBP1 SETD2 SETD5 SF3B1 SF3B5 SF3B6 SFPQ SFRP1 SFRP2 SFRP4 SFSWAP SGCD SGCE SH3BGR SH3BGRL3 SH3PXD2A SHISA3 SHISA5 SIVA1 SKIL SKP1 SLC20A1 SLC25A36 SLC25A5 SLC30A9 SLC38A2 SLC39A1 SLC43A3 SLC4A3 SLC50A1 SLC5A3 SLC6A6 SLC7A2 SLFN5 SLMAP SLTM SMAD7 SMARCA2 SMARCAD1 SMC5 SMCHD1 SMDT1 SMG1 SMG5 SMG6 SMIM11 SMOC2 SMPDL3A SMTN SNAP47 SNAPC3 SNRNP70 SNRPB SNRPD3 SNRPE SNX18 SNX3 SOD3 SON SOST SPACA6 SPAG9 SPARC SPARCL1 SPCS1 SPCS2 SPECC1 SPEG SPEN SPINT2 SPOPL SPRY1 SQOR SQSTM1 SRA1 SRCAP SRGN SRI SRM SRP14 SRPK2 SRPRA SRPX SRRM1 SRRM2 SRSF11 SRSF2 SRSF5 SSBP2 SSH2 SSR2 SSR3 SSR4 ST13 ST7L STAG1 STBD1 STEAP3 STEAP4 STK38 STX5 SULF2 SUMO1 SUMO2 SUN2 SURF4 SUSD5 SVBP SVEP1 SWI5 SWT1 SYNE1 SYNE2 SYNPO SYNPO2 SYS1 TAF10 TAF15 TAF1D TAF3 TAGLN TANC2 TAOK2 TASOR TBCA TBCK TCEAL8 TCEAL9 TCF12 TCF25 TCF7L2 TCN2 TCP11L2 TEAD1 TECR TEF TES TET2 TET3 TEX261 TEX264 TGFB1I1 TGFBI TGFBR2 TGFBR3 THBD THBS2 THBS3 THOC2 THRAP3 THRB THSD4 THY1 TIA1 TIAL1 TIMM13 TIMP1 TIMP2 TIMP3 TINAGL1 TLE4 TLE5 TLN1 TM2D2 TM4SF1 TM7SF3 TM9SF2 TM9SF3 TMA7 TMBIM6 TMCC1 TMCC3 TMCO1 TMED1 TMED10 TMED2 TMED3 TMED9 TMEM100 TMEM119 TMEM147 TMEM14C TMEM158 TMEM176A TMEM204 TMEM205 TMEM245 TMEM256 TMEM258 TMEM47 TMEM50A TMEM59 TMEM87B TMSB10 TMSB4X TNC TNFRSF1A TNFSF12 TNFSF13B TNRC6A TNRC6B TNRC6C TNS1 TNS3 TNXB TOB1 TOMM5 TOMM7 TOP1 TPM1 TPM2 TPPP3 TPRG1L TPST1 TPT1 TRA2A TRA2B TRAM1 TRAPPC4 TRAPPC6B TRIM24 TRIP11 TRMT1 TRMT112 TRMT1L TRPC1 TRPM7 TRRAP TSC22D1 TSC22D2 TSC22D3 TSC22D4 TSPAN11 TSPAN2 TSPAN3 TSPO TTC14 TTC19 TTC28 TTLL7 TUBA1A TUBA1B TUBB TUBB2A TUBB2B TUBB4B TULP4 TUSC3 TUT4 TVP23B TWF1 TXNDC12 TXNDC15 TXNDC5 U2SURP UAP1 UBAP2L UBB UBE2D3 UBE2R2 UBE3A UBE3C UBN2 UBP1 UBR5 UFC1 UGDH UGP2 UHRF2 UPF2 UPF3B UQCC2 UQCR10 UQCRH UQCRQ USP24 USP34 USP36 USP40 USP46 USP48 USP53 UTRN UVRAG UVSSA VAT1 VCAM1 VCAN VCL VCPIP1 VEGFD VEZT VIM VIT VKORC1 VPS13A VPS13D VTI1B VWC2 WAPL WDFY1 WDR83OS WFDC1 WLS WNK1 WNT5A WWP2 XBP1 XDH XPR1 XRN1 YBX1 YBX3 YIF1A YIF1B YIPF3 YLPM1 YPEL3 YTHDC1 YWHAE ZBTB1 ZBTB20 ZBTB37 ZBTB38 ZBTB4 ZC2HC1A ZC3H13 ZC3H7A ZCCHC14 ZCCHC7 ZEB1 ZEB2 ZER1 ZFAND5 ZFC3H1 ZFHX3 ZFP36 ZFP36L1 ZKSCAN3 ZMYM4 ZMYM5 ZNF292 ZRANB1 ZRANB2 ZZEF1

Column: jci-134-173448-s023.xlsx-FV0_vs_FIBR_FV2FV5FV8-gene
Genes (556): ABI3BP ABLIM1 ACTG1 ADAMTS15 ADAMTS2 ADD3 ADGRD1 AEBP1 AEN AFF2 AFF3 AHNAK2 AK1 AKAP12 AKAP13 ALCAM ALDH1A1 ALDH1A3 ALDH3A1 ANGPT2 ANGPTL7 ANXA1 ANXA2 ANXA3 ANXA8 APOE APP AQP1 AR ARHGDIB ARID5B ARPC1B ART4 ASAP2 ASS1 ATF3 ATP1A1 ATP1A2 ATP1B1 ATP2B1 AXL BACE2 BAG1 BAX BHLHE40 BICC1 BMP4 BOK BST2 BTG2 C1QTNF2 C1QTNF7 C2 C3 CADM3 CALM1 CAPG CARHSP1 CAST CAVIN1 CAVIN3 CCBE1 CCDC80 CCL11 CCN5 CCNG1 CD109 CD200 CD248 CD302 CD34 CD55 CD63 CD9 CDC42EP3 CDH11 CDH13 CDK14 CDKN1A CFH CFL1 CILP CLDN10 CLEC11A CLEC14A CLEC3B CLIC1 CLIC4 CLTB CLU COL14A1 COL15A1 COL16A1 COL1A1 COL1A2 COL3A1 COL4A3 COL4A4 COL4A5 COL4A6 COL6A3 COL6A6 COL8A1 COLEC11 COLEC12 COPZ2 COX6B2 COXFA4L2 CP CPE CPED1 CPXM1 CPXM2 CPZ CREB3L1 CREB5 CRIP1 CRIP2 CRISPLD1 CRISPLD2 CRLF1 CSPG4 CSRP2 CST3 CTSH CTSK CTSL CXCL1 CXCL12 CYB5R3 CYGB CYTL1 DAAM1 DAP DBN1 DCLK1 DCN DDIT4 DDIT4L DDR2 DIAPH1 DIO2 DLX5 DNAJC3 DOCK10 DOCK9 DPEP1 DPYSL3 DSTN EBF1 EBF2 ECM1 ECM2 EEF1A1 EEF2 EFEMP1 EFHD1 EIF4A1 ELN EMILIN2 EMP3 ENC1 EPHA3 EPHX1 ERGIC3 ERRFI1 EVA1B F2R F3 FBLIM1 FBLN1 FBLN2 FBLN5 FBLN7 FBN1 FEZ1 FGF2 FGL2 FILIP1L FKBP7 FKBP9 FLNA FMO1 FMO2 FMO3 FMOD FN1 FNDC1 FOXD1 FOXP2 FRZB FST FSTL1 FTL FXYD5 FYN FZD2 G0S2 GAA GAB2 GABRA3 GADD45G GAS1 GASK1B GDA GDF10 GDF15 GFPT2 GJA1 GLUD1 GLUL GM2A GNB1 GPC6 GPLD1 GPM6B GPX1 GPX3 GRIA4 GRN GSTM1 GSTM2 GSTT1 H1-2 H2AJ H3-3B HEG1 HERPUD1 HFE HHIP HOXA7 HOXB4 HOXB8 HSD11B1 HSP90AA1 HSP90B1 HSPB1 HTRA1 ID1 IDH2 IFIT1 IFIT3 IGF1 IGFBP5 IGFBP6 IGSF10 ILDR2 INHBA INMT IQGAP1 IRF7 ISG15 ITGA1 ITGA8 ITGBL1 ITIH2 ITM2B ITM2C JDP2 JPT1 KAZALD1 KCNE4 KCNJ15 KLF13 KLF2 KLF3 KLF4 KLF6 KLF7 KRAS LAMA2 LAMA4 LAPTM4A LAPTM4B LBH LBP LDHA LGALS3 LIFR LIMCH1 LIMS2 LMNA LMO4 LOX LOXL1 LRP6 LRRFIP1 LRRN1 LRRN4CL LSAMP LTBP2 LUM LURAP1L LY6S MAFF MANF MAP1B MARK1 MAST4 MATN2 MBNL1 MCL1 MDK MDM2 MEDAG MEOX1 METRNL MFAP4 MFAP5 MGLL MGP MGST1 MICAL2 MME MMP14 MMP3 MN1 MSN MSX1 MUSTN1 MXRA7 MYL12B MYL9 MYLK NAV1 NBL1 NCAM1 NEDD9 NES NFE2L1 NFE2L2 NFIB NFKBIA NFKBIZ NINJ1 NR2F2 NR4A1 NR4A2 NTF3 NTRK2 NTRK3 NUPR1 OAT ODC1 OGN OLFML3 OMD OPCML OSR1 OXCT1 P3H3 P4HA1 PAM PAMR1 PAQR6 PAX1 PCDH19 PCDH7 PCOLCE PDE8A PDGFD PDGFRA PDGFRB PDGFRL PDLIM1 PDLIM2 PECAM1 PENK PERP PEX5L PHEX PHLDA1 PHLDA3 PI15 PI16 PIK3R1 PLA2G4A PLAC8 PLAT PLEC PLOD2 PLPP1 PLSCR2 PLTP PLXDC2 PMP22 PODN POSTN PPIB PPP1R14B PRDX4 PRELP PRG4 PRNP PROCR PRRX1 PRSS12 PSMD8 PTGFR PTGIS PTGS1 PTGS2 PTMS PTP4A1 PTPRD RACK1 RAP1B RAPH1 RBM3 RBP4 RCN3 RECK RGS5 RHOA RHOC RNF144A RPL12 RPL13 RPL13A RPL14 RPL17 RPL19 RPL21 RPL23A RPL26 RPL29 RPL32 RPL36 RPL4 RPL5 RPL8 RPLP0 RPLP1 RPS14 RPS15 RPS17 RPS18 RPS19 RPS2 RPS26 RPS27L RPS5 RPS6 RTN4 RUNX1 RUNX1T1 S100A10 S100A13 S100A4 S100A6 SAMHD1 SAT1 SCARA3 SCARA5 SCARF2 SCN7A SDF4 SELENOP SELENOW SEMA3C SERPINE1 SERPINE2 SERPINF1 SERPING1 SERPINH1 SFRP1 SFRP2 SGCD SGIP1 SH3KBP1 SHISA3 SHISA4 SKIL SLC1A3 SLC29A1 SLC38A2 SLC4A4 SLC6A6 SLIT2 SMOC2 SMPD3 SNCG SOD3 SORCS2 SOX4 SOX9 SPARC SPP1 SPRY1 SRPX STEAP3 STEAP4 STK17B SULF1 SULF2 SVEP1 SVIL TAGLN TAGLN2 TCN2 TENT5A TGFB1 TGFBI THBD THBS1 THBS2 THY1 TIMP1 TM7SF3 TMCC3 TMED3 TMEM100 TMEM119 TMEM204 TMEM47 TMEM64 TMOD3 TMSB10 TMSB4X TNFRSF11B TNFRSF12A TNFSF12 TNFSF13B TNXB TOB1 TPM1 TPPP3 TPT1 TRPS1 TSHZ2 TSPAN11 TSPO TUBB2B TUBB4B TUBB6 TULP4 TXN TXNIP UAP1 UBC UGDH UGP2 UQCC2 VAT1 VCAM1 VCAN VEGFD VIM VIPR2 VKORC1 WFDC1 WNT2 WNT5A YBX1 YWHAH ZYX

Column: jci-134-173448-s023.xlsx-FV2_vs_FIBR_FV0FV5FV8-gene
Genes (648): ABCA9 ABI3BP ACKR3 ACP5 ACTA2 ACTG1 ACTN1 ADAM33 ADAMTS1 ADAMTS15 ADAMTS2 ADAMTS5 ADGRD1 ADH1A ADM AEBP1 AEN AFF2 AHSG AK1 AKAP12 AKAP13 ALCAM ALDH1A1 ALDH3A1 AMOTL2 ANGPT4 ANGPTL1 ANGPTL4 ANGPTL7 ANK2 ANO1 ANP32B ANPEP ANTXR1 ANXA2 ANXA3 ANXA8 APOD APOE APP AQP1 AR ARID5B ARL6IP5 ARPC2 ART4 ASAP1 ASAP2 ASPN ASS1 ATF3 ATP1A1 ATP1B1 ATP1B3 ATP2B1 ATP5F1B ATP5IF1 BACE2 BASP1 BAX BBC3 BDNF BHLHE40 BICC1 BMP1 BMP4 BOK BSG BTG1 BTG2 C1QTNF2 C1QTNF3 C1QTNF7 C2 C3 C4B C7 CALM1 CALR CAPG CARD19 CASP12 CCBE1 CCDC80 CCL11 CCN1 CCN2 CCN5 CCND2 CCNG1 CCT2 CD109 CD151 CD248 CD302 CD55 CD9 CDH13 CDK14 CDKN1A CDKN1C CDO1 CELF2 CENPB CFB CFH CFL1 CHRDL1 CILP CLDN10 CLEC11A CLEC2D CLEC3B CLIC1 CLIC4 CLTB CLU CMKLR1 COL12A1 COL14A1 COL16A1 COL1A1 COL1A2 COL3A1 COL4A4 COL5A1 COL6A1 COL6A2 COL6A3 COL6A6 COL8A1 COLEC11 COMMD3 COQ10B COX4I2 COX6A1 COX6B2 CP CPED1 CPXM1 CPXM2 CPZ CREB3L1 CREB3L2 CRIP1 CRIP2 CRISPLD1 CRLF1 CRYAB CSF1 CSPG4 CSRP1 CSRP2 CST3 CTSH CTSK CTSL CTSZ CXCL1 CXCL12 CYB5A CYB5R3 CYCS CYGB CYP1B1 CYTL1 DAAM1 DACT1 DAP DCN DCXR DDIT4 DDIT4L DDR2 DLX5 DLX6 DOCK10 DOCK9 DPEP1 DPP7 DPT DPYSL3 DSP DSTN DUSP3 EBF1 EBF2 ECE1 ECM2 EFEMP1 EFEMP2 EI24 EIF3C EIF4A1 EIF5A EMILIN2 EMP2 EMP3 ENDOD1 ENPP1 ENTPD2 EPAS1 EPB41L2 EPHA3 EPHX1 ERGIC3 EXOC4 F2R F3 FAM20C FAP FAT1 FBLN1 FBLN5 FBLN7 FCGRT FEZ1 FIBIN FKBP7 FKBP9 FLNA FLRT2 FMO1 FMO2 FMO3 FMOD FNDC1 FOLH1 FOXC1 FOXD1 FOXP1 FOXP2 FOXS1 FRZB FST FSTL3 FTL FXYD5 FXYD6 FZD4 G0S2 GAA GAB2 GABRA3 GADD45G GALNT15 GAPDH GAS1 GCLM GDA GDF10 GDF15 GFPT2 GGH GLT8D2 GLUL GNAI2 GNB1 GNS GPC3 GPC6 GPM6B GPNMB GPX1 GPX3 GPX8 GRIA4 GRN GSN GSTM2 GSTT1 GXYLT2 H1-2 H2AJ H3-3B H6PD HEG1 HERPUD1 HEXB HFE HOXA7 HOXB4 HOXB8 HPRT1 HSD11B1 HSP90AB1 HSP90B1 HSPA1A HSPA1B HSPA8 HSPA9 HSPB1 HTRA3 ID1 IER3 IFIT3 IFNGR2 IFRD1 IGFBP4 IGFBP6 IGSF10 IL1R1 INHBA INMT IQGAP1 ISG15 ISLR ITGA1 ITGA8 ITGB1 ITGB8 ITGBL1 ITIH5 ITM2A ITM2B JDP2 JUNB KCNE4 KCNJ15 KIF5B KLF13 KLF2 KLF4 KMT2E KRAS LAMA4 LAMB1 LAMC3 LAPTM4A LDHA LGI2 LGMN LGR6 LHFPL6 LIFR LMCD1 LMNA LMO4 LNX1 LOX LOXL1 LPL LRP6 LRRFIP1 LRRN1 LRRN2 LSAMP LTBP2 LY6E LY6S MAF MAFF MAGED2 MAN2A1 MAN2B1 MAP1B MAP3K20 MARCKS MAST4 MATN2 MBNL1 MDH2 MDK MDM2 MEF2A MEGF10 MEOX1 MEOX2 MFAP4 MFAP5 MGP MIF MME MMP3 MPRIP MSN MSX1 MTDH MUSTN1 MYH9 MYL12B MYLK NAALAD2 NCAM1 NEDD4 NEDD9 NENF NES NFE2L1 NFIB NFIC NFKBIA NFKBIZ NIBAN2 NID1 NINJ1 NME1 NNMT NOX4 NR2F2 NR4A1 NR4A2 NT5DC2 NTRK2 NTRK3 NUCLEOLIN NUDT4 ODC1 OGN OLFML3 OMD OPCML OSMR OXCT1 P4HA1 P4HA2 PAX1 PCOLCE PCOLCE2 PCSK6 PDAP1 PDE4B PDGFRA PDGFRL PDLIM1 PDLIM2 PDPN PECAM1 PENK PERP PGF PHACTR1 PHLDA3 PI15 PI16 PID1 PIGQ PIK3R1 PKD1 PKM PLCXD3 PLEC PLPP3 PLSCR2 PLTP PLVAP PLXDC2 PMEPA1 PMP22 PODN POSTN PPIA PPIB PPP1R14B PRDX4 PRELP PRG4 PRRX1 PRRX2 PRSS12 PRSS23 PSAP PSMD8 PTGFR PTGIS PTGS2 PTMA PTMS PTP4A1 PTPRB PTPRD PURB QPCT RACK1 RAMP2 RAPH1 RARRES2 RASL11B RBM3 RBP1 RBP4 RCN3 RECK REM1 RGL1 RGS5 RHOA RHOB RHOC RNASE4 RNF144A RPL12 RPL13A RPL14 RPL21 RPL22L1 RPL5 RPL8 RPN2 RPS15 RPS17 RPS19 RPS27L RPS6 RTN4 RUNX1 RUNX1T1 S100A4 SAMD4A SARAF SAT1 SCARA3 SCARA5 SCD5 SCN7A SDC1 SDC2 SDC4 SELENOP SELENOW SEMA3B SERBP1 SERPINE1 SERPINE2 SERPINF1 SERPING1 SERPINH1 SERPINI1 SET SFRP1 SFRP2 SFRP4 SFXN1 SGCE SGK1 SH3KBP1 SHISA3 SHISA4 SKIL SLC25A5 SLC29A1 SLC4A4 SLC50A1 SLC66A3 SLC6A6 SLFN5 SLIT3 SMIM1 SMOC1 SMOC2 SNCG SNED1 SOD3 SORCS2 SOX4 SOX9 SPARC SPP1 SPRY1 SQSTM1 SRGN SRPX SSR4 STEAP4 STK17B STK38L SULF1 SULF2 SVEP1 SVIL SYNE1 TAGLN TAGLN2 TAPBP TCN2 TENT5A TFAP2B TGFB1 TGFB2 TGFBI TGFBR2 TGFBR3 THBS1 THBS2 THBS3 THY1 TIAM1 TIMP1 TIMP2 TIMP3 TJP2 TM4SF1 TM7SF3 TMBIM1 TMCC3 TMED3 TMEFF2 TMEM119 TMEM204 TMSB10 TMSB4X TNFRSF11B TNFRSF12A TNFSF12 TNFSF13B TNNT2 TNXB TOB1 TP53 TPM1 TPM3 TPM4 TRIM47 TRPS1 TSC22D1 TSPAN11 TSPO TUBB4B TULP4 TXNIP UBC UBXN1 UNC5B UQCC2 UQCRQ USP53 VCAM1 VCAN VEGFD VIM VIPR2 VIT VKORC1 VLDLR VMP1 WFDC1 WNT5A WWP2 WWTR1 XDH XPNPEP1 YBX1 YPEL3 YWHAH YWHAZ ZEB2 ZFHX4

Column: jci-134-173448-s023.xlsx-FV5_vs_FIBR_FV0FV2FV8-gene
Genes (669): ABCA1 ABCA6 ABI3BP ABLIM1 ACKR3 ACTA2 ACTN1 ADAM33 ADAMTS5 ADAMTSL2 ADAMTSL3 ADAMTSL4 ADCY7 ADD3 ADGRD1 ADGRL2 ADH1A ADM AFF2 AHNAK AHNAK2 AIDA AIF1L AKAP12 ALCAM ALDH1A3 ALDH3A1 ANGPT2 ANGPTL1 ANGPTL7 ANK2 ANPEP ANTXR1 ANTXR2 ANXA1 ANXA2 ANXA3 APBB1IP APLP2 APOD APOE APP AQP1 ARHGAP20 ARHGAP21 ARHGAP29 ARHGEF10 ARHGEF28 ARL4A ART4 ASPN ATP1A2 ATP2B1 ATP6AP2 AUTS2 AXL B3GNT9 B4GALT1 BASP1 BGN BHLHE40 BLVRB BMP1 BMP4 BOK BTG1 C1GALT1 C1QTNF2 C3 C4B C7 CACNA1G CADM3 CALHM5 CAPG CARHSP1 CAVIN1 CAVIN2 CAVIN3 CCDC80 CCL11 CCL7 CCL8 CCN1 CCN2 CCN4 CCN5 CCND1 CCND2 CCSER2 CD109 CD200 CD248 CD34 CD44 CD55 CD63 CD81 CD9 CDC42EP3 CDH11 CDKN1C CDON CELF2 CEP170 CFH CHPT1 CHRDL1 CILP CLCN5 CLDN10 CLEC11A CLEC14A CLEC2D CLEC3B CMIP CNTN6 COL14A1 COL15A1 COL1A1 COL1A2 COL4A1 COL4A2 COL4A3 COL4A4 COL4A5 COL4A6 COL5A3 COL6A3 COLEC11 COLEC12 COMP COXFA4L2 CP CPE CPED1 CPNE8 CPQ CPXM1 CPXM2 CRACR2B CREB5 CRIP1 CRISPLD1 CRISPLD2 CRLF2 CRYAB CSF1 CSRP1 CST3 CTNNB1 CTSH CXCL12 CXCL16 CYB5A CYTL1 DACT1 DACT2 DAGLB DBN1 DCBLD2 DCLK1 DDAH2 DDR2 DIAPH1 DIO2 DKK3 DNAJC3 DNM1 DOCK7 DPEP1 DPP4 DPT DPYSL3 DTNBP1 EBF1 EBF2 ECM1 ECSCR EDN1 EEF1A1 EEF2 EEIG2 EFEMP1 EFHD1 EID1 EIF3F ELN EMILIN1 EMILIN2 EMP2 ENC1 ENTPD2 EPHA3 ERRFI1 ETS1 EVA1B F2R F3 FAM111A FAM3C FBLIM1 FBLN2 FBLN5 FBLN7 FBN1 FEZ1 FGF2 FGF7 FGFR1 FGL2 FHL1 FIBIN FLNB FLNC FLRT2 FLT1 FMO2 FMOD FN1 FNDC1 FOSL2 FOXC1 FOXC2 FOXD1 FOXS1 FRY FRZB FSD1L FSTL1 FTL FUS FXYD5 FYN FZD2 FZD4 G0S2 GADD45B GALNT15 GALNT16 GASK1B GATA6 GDA GFPT2 GFRA2 GJA1 GLIPR2 GLUD1 GNAI1 GNB4 GNGT2 GNPNAT1 GPC3 GPM6B GPNMB GPX3 GRB10 GRIA4 GSN GSTM1 GSTM5 GUCY1A1 GUCY1B1 GXYLT2 H3-3B HAS1 HAS2 HDAC7 HEG1 HERPUD1 HES1 HEYL HHIP HIGD1A HMCN2 HS3ST1 HSD11B1 HSP90AA1 HSPA1A HSPA1B HSPB2 HSPB8 HTRA1 HTRA3 ID1 ID3 IDH2 IFI30 IFIT3 IFNGR2 IGF1 IGFBP4 IGFBP5 IGFBP6 IGFBP7 IGSF3 IL13RA1 IL33 IL6R IL6ST ILDR2 INHBA IRAK3 ISLR ISLR2 ITGA1 ITGA8 ITGB3 ITGB5 ITGBL1 ITIH2 ITIH5 ITM2A ITM2C JAK1 JPT1 KAZALD1 KCNE4 KDELR3 KIF1B KIF2A KLF2 KLF3 KLF4 KLF6 KLF7 LAMA2 LAMA4 LAMB1 LAMC1 LAMC3 LAPTM4B LBH LBP LGALS3BP LGALS9 LGI2 LHFPL6 LIMA1 LIMCH1 LIMS2 LMCD1 LMO2 LMO4 LMOD1 LOX LOXL2 LPAR1 LPL LRRC17 LRRFIP1 LRRN4CL LSP1 LTBP2 LTBP3 LTBP4 LUM LURAP1L LY6E LY6S LYSMD2 MAN2A1 MARCKS MARK1 MATN2 MDK MEDAG MEF2C MEGF9 MEOX2 METRNL MFAP4 MFAP5 MGLL MGP MGST1 MICAL2 MME MMP3 MNDA MOSPD2 MPZL1 MRPS6 MTHFD2 MUSTN1 MXRA7 MXRA8 MYADM MYH9 MYL12A MYL9 MYLK MYO1D NAALAD2 NAV1 NBL1 NCAM1 NDN NDRG2 NEDD9 NEXN NFIA NFIC NHSL1 NID1 NINJ1 NISCH NMT2 NOVA1 NPR1 NQO2 NR2F2 NREP NSG1 NTF3 NTRK3 NUDT4 NUPR1 OMD OPCML OSR1 P3H3 PAM PAMR1 PAQR6 PAX1 PBX1 PCDH19 PCDH7 PCOLCE2 PCSK5 PCSK6 PDE3A PDE8A PDGFA PDGFRB PDGFRL PDLIM1 PDPN PDZD2 PENK PEX5L PGD PHACTR1 PHEX PHLDA1 PHPT1 PI16 PID1 PIEZO2 PIK3R1 PLA1A PLAC8 PLAT PLCE1 PLCXD3 PLEC PLOD2 PLPP1 PLPP3 PLS3 PLSCR2 PLVAP PMEPA1 PNP POSTN PPIC PPL PPP1R14B PRELP PRG4 PRNP PROCR PRR13 PRRX1 PRRX2 PRSS12 PRSS23 PTCH1 PTGS1 PTMA PTPRD PTX3 QPCT RAB32 RAB7B RACK1 RAPH1 RARRES2 RASL11B RBP1 RBP4 RBPJ RCN3 RGL1 RGS5 RHOJ RHOU RNASE4 ROCK2 RORA RPL10A RPL13 RPL17 RPL21 RPL23 RPL23A RPL29 RPL32 RPL37A RPLP0 RPLP1 RPS10 RPS11 RPS12 RPS15 RPS18 RPS20 RPS24 RPS26 RPS28 RPS4X RPS5 RPS6 RPS6KA3 S100A10 S100A11 S100A13 S100A16 S100A4 S100A6 SAMHD1 SBSN SCARA3 SCARA5 SCARF2 SCD SCN7A SDC1 SDC3 SEC62 SEMA3C SEMA3E SEMA5A SERINC3 SERPINE1 SERPINE2 SERPINF1 SERPING1 SETBP1 SFRP1 SFRP2 SFRP4 SGCD SH3D19 SHISA4 SIRPA SLC1A3 SLC1A5 SLC25A24 SLC29A1 SLC38A2 SLC44A1 SLC48A1 SLC4A4 SLC5A3 SLC6A6 SLC7A2 SLFN5 SLIT3 SMOC1 SMOC2 SMPD3 SMTN SNED1 SOCS2 SOD3 SOX9 SPAG9 SPARC SPARCL1 SPATS2L SPON2 SPRY1 SQOR SSC5D STEAP3 STK17B STK38 STXBP6 SULF1 SULF2 SVIL SYNE1 SYNE2 SYNPO TACC2 TAGLN TCEAL3 TCF4 TEK TGFB1 TGFB3 TGFBI TGFBR2 TGFBR3 THBD THBS3 TIMP2 TIMP3 TM4SF1 TMCC3 TMEFF2 TMEM100 TMEM119 TMEM176A TMEM176B TMEM204 TMEM47 TMEM59 TMEM64 TMOD2 TMOD3 TMSB10 TMSB4X TNFAIP2 TNFAIP6 TNFRSF11B TNS3 TNXB TPM2 TPPP3 TPT1 TRIB2 TRIM47 TRIO TRIOBP TRNP1 TSC22D1 TSHZ2 TSPAN3 TUBA1A TUBB2B TUBB6 TXN UAP1 UCHL1 UGDH UGP2 UNC5B UQCC2 VAT1 VCAM1 VCAN VEGFD VIM VIPR2 VIT VSTM4 VWA5A WFDC1 WNT11 WNT2 WWTR1 XDH YWHAG ZBTB16 ZBTB38 ZYX

Column: jci-134-173448-s023.xlsx-FV8_vs_FIBR_FV0FV2FV5-gene
Genes (306): ABCA9 ABLIM1 ACKR3 ACTA2 ACTN4 ADAMTS1 ADAMTS5 ADAMTSL1 ADAMTSL2 ADAR ADD3 ADGRD1 ADM AFTPH AHNAK AIDA AKAP12 ALDH1A1 ANGPTL1 ANGPTL7 ANTXR1 ANXA3 ANXA5 APOD AR ARHGAP20 ASCC3 B2M BAX BIRC2 BLVRB BMP4 BST2 C4B C7 CASP4 CCL11 CCN5 CD248 CD274 CD302 CD34 CD47 CD55 CDKN1A CEBPB CKB CLEC11A CLEC2D CLEC3B CLIC4 CLU CMPK2 CNN1 COL14A1 COL15A1 COL18A1 COL1A2 COL4A4 COL6A6 COL8A1 COMP CPED1 CPXM2 CREB3L1 CRIP1 CSRP1 CTSH CYB5A CYTL1 DAAM1 DDX24 DDX60 DHX58 DNAJC3 DPEP1 DPT DTX3L EBF1 ECM1 ECM2 EFEMP1 EIF2AK2 EMILIN2 ENTPD2 EPB41L2 F3 FABP4 FBLN1 FBLN5 FBLN7 FBN1 FHL2 FILIP1L FLNA FLRT2 FMO2 FMOD FRZB FZD2 GAS1 GAS6 GBP2 GBP3 GBP5 GBP7 GDF10 GFPT2 GNB4 GPC3 GSN GSTM1 GSTM2 GXYLT2 H2AJ H3-3B HEG1 HELZ2 HERC6 HHIP HSP90B1 HSPA5 HTRA3 ID1 IFI35 IFI44 IFIH1 IFIT1 IFIT2 IFIT3 IFITM3 IGF1 IGFBP5 IGFBP6 INMT IRF1 IRF7 IRF9 IRGM ISG15 ISLR ITGBL1 ITM2A KRIT1 LAMA2 LGALS3BP LGALS9 LOXL2 LPL LRP6 LRRC17 LSAMP LTBP4 LY6E LY6S MANF MAP3K20 MARCKS MFAP4 MFAP5 MFGE8 MITD1 MLKL MMP3 MNDA MUSTN1 MVB12A MX1 MYH11 MYH9 MYL9 MYLK NAMPT NFIA NFKBIA NID1 NMI NOTCH3 NRIP1 NTN4 NTRK3 NUDT4 OASL OGFR OGN OMD OPCML OSMR OSR1 P4HA1 PARP10 PARP12 PARP14 PARP9 PCOLCE2 PCSK6 PDGFRA PDGFRL PDIA6 PDLIM2 PHLDA3 PI16 PID1 PLAC8 PLEKHA4 PLPP3 PLSCR2 PLTP PML PNP POSTN PPIC PRSS23 PSMB10 PSMB8 PSMB9 PSME1 PSME2 PTGFR QPCT RBM3 RBP1 RBP4 RECK RGS5 RIGI RNF213 RPS27L RSAD2 RTP4 RUNX1 S100A10 SAMD9L SAMHD1 SCARA5 SELENOM SELENOP SEMA3C SERPINB9 SERPINE1 SERPINE2 SERPINF1 SERPINH1 SFRP1 SFRP2 SH3D19 SHISA5 SLC7A2 SLFN5 SMOC2 SMPDL3A SP100 SP110 SP140 SPP1 SPTAN1 SPTBN1 SRPX STAT1 STAT2 SVEP1 SVIL TAGLN TAP1 TAP2 TAPBP TGFBI THBD THBS1 TIMP1 TLR3 TMEM140 TMEM176A TMEM176B TNC TNFRSF11B TNFSF13B TNXB TOR1AIP1 TOR1AIP2 TOR3A TPM1 TPM2 TPPP3 TRAFD1 TRAM1 TRIM25 TRIM26 TRIM56 TSPO TUBA1A UBE2L6 UGDH USP18 VCAM1 VCAN VEGFD VIT VKORC1 WNT5A XAF1 XDH ZBP1 ZBTB20 ZC3HAV1 ZNFX1

Column: jci-134-173448-s025.xlsx-FV0-gene
Genes (317): ACKR3 ACTA2 ACTN1 ADAMTS1 ADH1A AEN AFF2 AHNAK AK1 AKAP12 ANGPT2 ANGPTL1 ANGPTL7 ANXA5 APOE ARF5 ARHGAP20 ASPN ATF5 ATP2A2 ATP5F1B ATP5IF1 ATP5ME ATP6V0E1 B2M BAX BGN C3 C4B C7 CALD1 CALR CAPNS1 CAVIN3 CCBE1 CCNG1 CD200 CD34 CD63 CD9 CDC42BPA CDC42EP2 CDK2AP2 CDKN1A CHST2 CIRBP CITED2 CLDN10 CLEC11A CLEC2D CLEC3B COL14A1 COL15A1 COL1A2 COL3A1 COL5A3 COL6A1 COL6A2 COL6A6 COLEC11 COMMD3 COPZ2 COX6A1 COX6B2 COX6C CP CPE CPED1 CREB3L1 CRELD2 CTSD CTSH CTSZ CXCL1 CYB5R3 CYP1B1 CYTL1 DBP DCLK1 DCXR DDX3X DIO2 DNAJB11 DNAJB9 DNAJC3 DPEP1 DPT ECM2 EI24 EIF1 EIF4A2 ELN ENPP3 ENTPD2 EPHX1 EXOC4 F3 FABP4 FAT1 FBLN1 FBLN2 FBLN7 FGL2 FHL2 FKBP2 FKBP4 FKBP5 FLNA FMO2 FMO3 FMOD FN1 FOLH1 FRZB FST FTH1 FTL FUCA1 FXYD6 G0S2 GAS6 GDF10 GDF15 GFRA2 GLUL GOLGB1 GPC3 GPX3 GRIA3 GSN GSTM1 H1-0 H1-2 H2AJ H3-3B HDLBP HERPUD1 HES1 HEXA HEXB HLF HNRNPA1 HSP90AB1 HSP90B1 HSPA1B HSPA5 HSPA8 HSPG2 HSPH1 HTRA3 HYOU1 HYPK ID1 ID2 ID3 ID4 IER2 IER3 IER3IP1 IER5L IFITM3 IFT20 IGFBP4 IGFBP5 IGFBP6 IGFBP7 IGSF10 INMT ITGB5 ITPR1 JUND KCNJ8 KLF2 KLF4 KLF9 KRTCAP2 LAPTM4A LGALS1 LGALS3BP LMO4 LPL LSAMP LTBP4 LY6E MAF MAGED2 MAGT1 MANF MATN2 METTL1 MFAP4 MFGE8 MICAL2 MMP2 MUSTN1 MYH9 MYL12B MYL9 NBL1 NDUFB7 NFKBIA NPAS2 NR1D2 NR4A1 NTN4 NUDT4 NUPR1 OGN OSMR OSTC P4HA1 PAPPA PCOLCE2 PCSK6 PDGFRA PDGFRL PDIA3 PDIA4 PDIA6 PER3 PHEX PHLDA1 PHLDA3 PI16 PKD2 PLK2 PLPP3 PLXDC2 POR PPIC PTGFR RACK1 RBM3 RGS5 RHOJ RPL13A RPL14 RPL21 RPL29 RPL36 RPL41 RPL8 RPS15 RPS15A RPS18 RPS19 RPS27 RPS27L RPS28 RPS29 RUNX1 S100A10 S100A4 S100A6 SCAND1 SCN1B SCN7A SCPEP1 SDF2L1 SEC11C SEC61B SELENOK SERF1A SERPINE2 SERPINF1 SERPING1 SERPINH1 SFRP1 SFRP4 SGK1 SH3D19 SIN3B SLC25A5 SLC38A2 SLC43A3 SLC6A6 SLIT3 SMOC2 SOCS3 SOD3 SPARC SPCS2 SPON1 SPTBN1 SRSF3 STEAP4 SULF2 SUMO3 SVIL TAGLN TEF TGFB3 TGFBI THBD TIMP1 TMED3 TMEFF2 TMEM176A TMEM176B TMSB10 TMSB4X TNFRSF1A TNFSF13B TPM2 TSC22D3 TSPAN4 TUBA1A TUBB2A TXNIP UQCR10 VCAM1 VEGFD VKORC1 WFDC1 XBP1 ZBTB16 ZYX
